Paper: PMC11998009
Gene lists read by software from the paper's tables and supplementary files (Rummagene). Names were converted to human gene symbols, whatever the organism studied; row order is not kept.

Column: id4c01045_si_001.pdf-0-Unnamed_0
Genes (8): C6, C9, C2, C3, C7, C5, C4A, C12orf57
